Source: Rummagene, which extracts columns of genes from supplementary tables. Genes are given as human symbols even where the study used another organism, and not in the table's order.

Genes (9): ATP5PF, F10, F11, F2, F3, F5, F7, F8, F9
Column: 12864_2024_Article_10657.nxml-Table_1-Fragment

Paper: PMC11295360
